Gene lists read by software from the paper's tables and supplementary files (Rummagene). Names were converted to human gene symbols, whatever the organism studied; row order is not kept.

Genes (8): PIK3CG, CXCL8, SERPINB5, MUC16, SCGB2A2, RGS4, IL7R, AR
Column: CTM2-14-e1787-s001.docx-6-Gene

Paper: PMC11306282
